Source: Rummagene, which extracts columns of genes from supplementary tables. Genes are given as human symbols even where the study used another organism, and not in the table's order.

Genes (23): NDUFAF4 TMEM126B NDUFAF1 ECSIT DMAC1 NDUFAF5 SFXN4 NDUFAF2 NDUFAF3 TMEM126A TMEM186 LYRM2 NDUFAF6 FOXRED1 TIMMDC1 ACAD9 NUBPL TMEM70 NDUFAF8 DMAC2 NDUFAF7 PYURF COA1
Column: d-80-00159.nxml-Table_1-Assembly_factor

Genes (14): TIMMDC1 FOXRED1 TMEM126B DMAC2 DMAC1 NDUFAF8 SFXN4 NDUFAF5 TMEM126A NDUFAF4 NDUFAF6 TMEM186 NUBPL NDUFAF3
Column: d-80-00159.nxml-Table_1-Alternative_names

Paper: PMC10910544
